Gene lists read by software from the paper's tables and supplementary files (Rummagene). Names were converted to human gene symbols, whatever the organism studied; row order is not kept.

Genes (11): ASXL1, IDH1, IDH2, IPO7, NPM1, RUNX1, SF3B1, SRSF2, TET2, U2AF1, ZRSR2
Column: pbio.3000920.s011.xlsx-Sheet1-A
Caption: co-occurring and mutually exclusive mutations of the indicated factors. The underlying data are in **S4 Table**  Co-occurring and mutually exclusive MDS and AML patient mutations obtained from the cBioPortal database.AML, Acute Myeloid Leukemia; MDS, Myelodysplastic Syndrome.(XLSX)  Click here for additional data file

Genes (11): ASXL1, IDH1, IDH2, IPO7, RUNX1, SF3B1, SRSF2, TET2, TP53, U2AF1, ZRSR2
Column: pbio.3000920.s011.xlsx-Sheet1-B

Genes (152): CTIF, DDX1, DDX18, DDX3X, DDX54, DENR, DHX29, EIF1, EIF1AD, EIF1AX, EIF2A, EIF2AK2, EIF2B1, EIF2B2, EIF2B3, EIF2B4, EIF2B5, EIF2D, EIF2S1, EIF2S2, EIF2S3, EIF3A, EIF3B, EIF3C, EIF3D, EIF3E, EIF3F, EIF3G, EIF3H, EIF3I, EIF3J, EIF3K, EIF3L, EIF3M, EIF4A2, EIF4A3, EIF4B, EIF4E, EIF4E2, EIF4EBP1, EIF4G1, EIF4G2, EIF4G3, EIF4H, EIF5, EIF5A, EIF5B, EIF6, LAMTOR1, LAMTOR2, LAMTOR3, LARP1, MCTS1, METTL3, MTOR, NCBP1, NCBP2, NPM1, NPM3, PABPC1, PAIP1, PAIP2, PPP1CA, RCL1, RPF1, RPF2, RPL10, RPL10A, RPL11, RPL12, RPL13, RPL13A, RPL14, RPL15, RPL18, RPL18A, RPL19, RPL21, RPL22, RPL22L1, RPL23, RPL23A, RPL24, RPL26, RPL27, RPL28, RPL29, RPL3, RPL30, RPL31, RPL32, RPL34, RPL35, RPL35A, RPL36, RPL36A, RPL37, RPL37A, RPL38, RPL39, RPL4, RPL5, RPL6, RPL7, RPL7A, RPL8, RPL9, RPLP0, RPLP1, RPLP2, RPS10, RPS11, RPS12, RPS13, RPS14, RPS15, RPS15A, RPS16, RPS17, RPS18, RPS19, RPS2, RPS20, RPS21, RPS23, RPS24, RPS26, RPS27, RPS27A, RPS29, RPS3, RPS3A, RPS4X, RPS5, RPS6, RPS6KB2, RPS7, RPS8, RPS9, RPSA, RPTOR, RRBP1, RRP12, RRP15, RRS1, SBDS, TSR1, TSR2, UBA52, YTHDF1, YTHDF2, YTHDF3
Column: pbio.3000920.s009.xlsx-mass_poly_transl_initiation-gene
Caption: to mass spectrometry measurements for genes/proteins in the “translation initiation” GO category (152 genes, **S2 Table**)  Quantification of translation efficiency from polysome profiling and protein abundance from quantitative MS.Geometric means of the quantifications from both assays is shown. MS, mass spectrometry(XLSX)  Click here for additional data file

Genes (194): ACLY, ACTB, ACTN1, ACTN4, AHCY, AHNAK, ALDH1A3, ALDOA, ANXA1, ANXA2, ANXA3, ANXA5, ANXA6, ANXA8, ATP5F1A, ATP5F1B, CALM2, CALR, CAND1, CANX, CAP1, CAPN2, CCT2, CCT3, CCT4, CCT5, CCT7, CCT8, CFL1, CLIC1, CLTC, CSE1L, DDX5, DHX9, DSP, DYNC1H1, EEF1A1, EEF1G, EEF2, EIF3A, EIF5A, ENO1, EZR, FASN, FLNA, FLNB, FSCN1, G6PD, GANAB, GAPDH, GDI2, GPI, GSTP1, H2AX, HMGB1, HNRNPA1, HNRNPA2B1, HNRNPC, HNRNPD, HNRNPK, HNRNPL, HNRNPM, HNRNPU, HSP90AA1, HSP90AB1, HSP90B1, HSPA4, HSPA5, HSPA8, HSPA9, HSPD1, HSPE1, HYOU1, IQGAP1, KPNB1, KRT14, KRT17, KRT18, KRT19, KRT5, KRT7, KRT8, LDHA, LDHB, LGALS1, LMNA, LRPPRC, MAP4, MDH2, MSN, MT2A, MYH9, MYL12A, MYL6, NONO, NPM1, NQO1, NUCLEOLIN, P4HB, PA2G4, PABPC1, PARK7, PCBP1, PCNA, PDCD6IP, PDIA3, PDIA4, PFKP, PFN1, PGAM1, PGK1, PKM, PLEC, PLS3, PPIA, PPIB, PRDX1, PRDX6, PRKDC, PYGB, RAB1B, RAN, RPL10A, RPL11, RPL12, RPL13, RPL13A, RPL23A, RPL26, RPL27, RPL3, RPL4, RPL5, RPL6, RPL7, RPL7A, RPL8, RPLP0, RPLP2, RPN1, RPS11, RPS13, RPS15A, RPS16, RPS18, RPS19, RPS2, RPS3, RPS3A, RPS4X, RPS6, RPS8, RPS9, RPSA, RRBP1, S100A10, S100A11, S100A2, S100A6, SERPINB5, SFN, SFPQ, SLC25A6, SLC3A2, SND1, SPTAN1, SPTBN1, STIP1, SYNCRIP, TAGLN2, TCP1, TKT, TLN1, TMSB10, TPI1, TPM3, TPM4, TUBA1C, TUBB, TUBB4B, TUBB6, TXN, UBA1, VCL, VCP, VDAC1, VIM, WDR1, XRCC5, XRCC6, YWHAE, YWHAG, YWHAQ, YWHAZ
Column: pbio.3000920.s009.xlsx-mass_poly_high_expressed-gene

Paper: PMC7660540
